Paper: PMC12057249
Gene lists read by software from the paper's tables and supplementary files (Rummagene). Names were converted to human gene symbols, whatever the organism studied; row order is not kept.

Column: 13058_2025_2015_MOESM1_ESM.docx-0-Gene_name
Genes (19): IFNG, IL2RG, EREG, STAT6, MFNG, GPR68, IL1B, CCL18, CD163, CXCL10, TIMP2, APOC2, CD209, CCL17, CCL20, GBP2, CCL26, MRC1, AXL
